Source: Rummagene, which extracts columns of genes from supplementary tables. Genes are given as human symbols even where the study used another organism, and not in the table's order.

Genes (8): SP5, SP9, SP4, SP8, SP1, SP2, SP7, SP6
Column: pharmaceutics-11-00173.nxml--Formulation_Code
Caption: **Table 5**  Visual observations of TAF suspension patchesPhase SeparationSP1SP2SP4SP5SP6SP7SP8SP9SP10SP11SP12SP13SP14

Paper: PMC6523937
